Paper: PMC10042944
Source: Rummagene, which extracts columns of genes from supplementary tables. Genes are given as human symbols even where the study used another organism, and not in the table's order.

Column: 10628_2023_Article_7337.nxml--Name; 10628_2023_Article_7337.nxml--Transcript_ID
Caption: the expression level of ten genes encoding BER enzymes and protein factors was changed (**Table 1**)  Differentially expressed genes involved in the process of DNA base excision repair in PARP1-KO cellsENSG00000143799ENSG00000140398ENSG00000115350ENSG00000106628ENSG00000123415ENSG00000168496ENSG00000070501ENSG00000103152ENSG00000109674ENSG00000175482
Genes (10): FEN1, MPG, NEIL1, NEIL3, PARP1, POLB, POLD2, POLD4, POLE4, SMUG1
